Paper: PMC4311707
Gene lists read by software from the paper's tables and supplementary files (Rummagene). Names were converted to human gene symbols, whatever the organism studied; row order is not kept.

Column: fgene-06-00006.nxml--Gene_symbol_gb37
Caption: Table **4**  GWAS results for lipid traits in Zuni IndiansMYADMLPVRL2CETPPLEKHM3CRYGDZNF259BUD13APOA1PIK3R6
Genes (8): APOA1, BUD13, CETP, CRYGD, NECTIN2, PIK3R6, PLEKHM3, ZPR1
